Source: Rummagene, which extracts columns of genes from supplementary tables. Genes are given as human symbols even where the study used another organism, and not in the table's order.

Genes (11): METTL3, PIK3R3, GTF2I, RXRA, RPL37, GAPDH, EIF4G1, LIFR, YTHDC1, DKK1, FTO
Column: 18_2024_5467_MOESM1_ESM.docx-3-Genes

Paper: PMC11671673
